Paper: PMC9407307 (part 2 of 2)
Source: Rummagene, which extracts columns of genes from supplementary tables. Genes are given as human symbols even where the study used another organism, and not in the table's order.

Column: pnas.2207009119.sd06.xlsx-Sheet1-Unnamed_15
Genes (198): SPRY2, FRAT2, RERE, ERF, STS, POU2F1, VGLL4, GHRHR, PRIM1, ACLY, PMVK, NCF4, DDOST, PECAM1, RAC2, ZYX, COL15A1, SMG7, MTCL1, PDGFRL, TCERG1, LAPTM4A, TP53BP1, ZNHIT1, TAX1BP3, ARHGEF18, SMCHD1, SACS, MYL5, NRXN3, NPEPPS, CRY1, ATP5MC1, PSD, FAM131A, COASY, ITGA3, FGR, DDAH2, PTK2, PHKA2, MAPKBP1, GRIN1, ATF4, KIF13B, NCAPH, KAT5, GH2, IGBP1, ANAPC15, MIOS, FYN, LRRN2, RBM6, ZFHX3, CGA, HFE, CLEC16A, YWHAH, TARDBP, SPRY1, STX10, AHCY, SPARC, TBL2, CD37, ITGB1BP1, QDPR, TASOR, INPP5D, SLC25A24, TNFRSF10B, CDK5, PEX10, SAMHD1, STIP1, RPS13, KRT13, KMO, IFT38, PIK3CG, OTC, FSHB, PCCB, NDUFS2, TAL1, MBTPS2, ADORA3, KIF2C, WDR43, FUCA1, DNASE2, BAD, RETREG3, ITGA1, PPOX, HOXA11, MEGF6, PPFIA1, LECT2, CPSF4, CYB561D2, GPKOW, SMAD7, LFNG, SLIT1, SLC46A3, LPCAT4, RPL5, FEM1B, CPE, CLCN6, KCNS3, TPP2, TMEM187, ATXN1, RRAGB, AHCYL2, DGCR2, PDE1B, KRT19, NUP160, SEPTIN8, PSMD9, PQBP1, CDK20, HMOX1, CD1C, ME3, FGL1, INVS, INTS3, UMOD, UBN1, HSD17B10, PRIM2, REN, EIF2S3, HOMER2, FOLR2, CD2AP, GNL2, EBP, EIF2B4, ELMO1, PPP3CA, E2F6, LARP4B, LPXN, AGO2, SGCA, USH2A, RGS10, TLE3, CYP3A7, IDH1, IL1RAP, RRM1, NOVA2, KDELR1, SLC4A4, CARD8, TOP6BL, RPL3, EIF4A1, CA4, NCAPD3, ARRB2, CPVL, S100A7, KXD1, DLX2, CD33, CTSB, SLCO2B1, UBE2B, VEGFC, TFIP11, MYO1E, CAMTA2, FABP3, IL12A, TMCC2, GPX3, HABP4, DMXL1, KDM4B, SYNGR4, PTPN22, TYRO3, DOP1B, ADIPOR2, SEC23IP, IFI16, HNRNPUL1, IQCB1, DAG1, GRPEL1

Column: pnas.2207009119.sd06.xlsx-Sheet1-Unnamed_16
Genes (134): SLC6A16, TMEFF2, ZSWIM4, PLCD3, RNF185, MS4A7, ADRA2A, MARCHF11, GSX2, GLRB, GARIN4, NIPAL2, TMTC2, IFNA4, THBS1, OBSCN, TERB1, SFTPA1, FAM53C, SACK1E, PLD1, ABO, KCNMB2, PLD2, DDR1, ME1, MAGI2, PLCXD2, IL23R, MPP1, HLF, GEMIN5, UBE2J2, PRRX2, ELN, MMP20, SLC35E1, ZNF394, SHISAL2A, TFIP11, PHOX2B, GPATCH3, GOPC, FAM168B, RIC3, ALLC, SH3BP5, NIP7, FOXE3, NKX3-2, SYN2, SP2, DNAJB9, CMBL, EHMT1, COL1A2, STARD13, TRAK1, PSKH1, CWC25, ECEL1, ATP6V1D, ZBTB44, PCDH12, HOXD11, GET3, KCNV1, EIF2B5, GFI1B, IMP4, CAGE1, USP26, SPACA3, FAM114A2, CHRDL1, GARIN5A, HES7, ST18, TRAM2, CCDC146, CLDN19, NIPAL4, C9orf78, TCAF2, NBEA, LRRK2, CHGB, PRKG2, SLC23A2, NDRG3, PDLIM2, SDK1, RNF115, TMEM174, PPFIA2, HSPG2, ZBTB46, TRIM42, PDAP1, ATP10B, HCK, LCAT, ACOD1, CRYGS, TTC12, CRACR2B, KCNJ2, PIM2, MORC4, CST11, NCDN, DAB1, BEGAIN, CTCFL, CPA1, SUCNR1, CNGA4, CCDC148, SMPD3, TAFA3, GPIHBP1, LRRC18, LRRC7, GCN1, FGF23, DDX52, TRAPPC3, COL6A1, EFCAB10, NOXO1, HTR3B, KCNK2, HECW1, NTN1

Column: pnas.2207009119.sd06.xlsx-Sheet1-Unnamed_17
Genes (200): CALHM6, CHSY1, ZNF398, CARD6, GOLGA3, DAXX, STK38L, BMP2K, VGLL4, HCAR2, MB21D2, RNF217, SLAMF8, NAAA, C9orf85, CIITA, TCEANC2, ZNF141, BLOC1S6, STX7, CHCT1, NIPSNAP3A, STAT2, ZBP1, MT1E, BST1, GDA, UGT2B15, ZNF287, SPIN4, SPHK1, APOBEC3B, IKZF2, LHX2, IL10RA, RBM43, AUH, PNPO, GEMIN6, ZFP14, GPR146, PLA2G10, P2RY14, GADD45G, TAF4B, NMI, DCUN1D1, FCGR3A, RAMP3, SAMHD1, ZYX, DCLRE1B, KRTAP12-2, TRIM34, F3, PSMB9, DPF3, TNFSF10, NAA25, AMACR, ZNF446, DR1, PSME1, PTPDC1, IFITM3, FOXP2, OPN3, PNP, MAJIN, DENR, NDRG1, TRAF5, KSR1, NOD1, IKZF4, NAMPT, PLEKHM1, MSRB2, GPAT3, EXTL3, CDC42SE2, NTAQ1, ALLC, RNF34, H2AC25, ATF3, RAI14, PARP14, TNFRSF1A, TRIM14, DEXI, PARP3, NUAK2, KRTCAP3, TAP1, TPPP3, SNRPD3, RAPGEF6, SLC26A2, NSUN4, BATF3, FAM217B, UBTD1, SGCB, FAM241A, CASP7, NLRC5, PTPN1, PMVK, KLF2, GCNT2, SLC5A6, ADAR, NSD2, LFNG, RBCK1, C8orf33, AHR, ATP7A, STAT1, CEMIP2, ADAMTS16, TRAF3IP2, TIGAR, GPR18, ATP23, SLFN13, POLR1F, NPPA, ZBTB5, CSGALNACT2, IRF9, RAB19, SLFN12, DUSP9, ABRAXAS1, PLOD3, BRME1, KIAA0040, CCNJ, RAB9A, LEFTY1, PAQR3, ZNF365, FAM174A, BATF2, MTG1, PSMA3, GBP4, KYAT3, PMEPA1, PLEKHF1, ZNF490, CNIH2, COL5A3, H3C14, STING1, RIC8A, POLG2, RNF114, RAP2C, NGDN, CRYAA, CD274, TAPBPL, CCR1, GBP7, PPP6R3, LYPD2, CXCL11, NABP1, ARID4A, RAB3IL1, PKIB, NOC4L, CALHM5, MBD4, STAT3, DNAAF10, OR2S2, MAFK, PTPN2, INPP5B, BMF, ZNF608, AMN1, ASTE1, TAGAP, TRPC4, ZSCAN2, LAPTM4B, C19orf12, PAK1, CAMKK1, DOP1A, GRM7, PLAAT5, PPP1R3D, WDHD1, PPA1

Column: pnas.2207009119.sd06.xlsx-Sheet1-Unnamed_18
Genes (172): P2RY10, PPP1R14B, TXK, RABGGTA, SMPDL3B, IQGAP2, KLK13, DGKH, FRYL, OTUD1, RIPOR2, GPR55, ATP11B, CD2AP, SLC11A2, TCF7, CD55, DAPL1, IQSEC1, GPR63, CXXC1, AHR, RRP12, CD44, MYB, PRKAB2, S1PR5, PLXNC1, PATJ, KLRG1, BCL2L11, PDE8A, SH3BP5, BZW2, RASA3, TNFSF8, MBOAT1, ETS1, TSPAN5, BACH2, RNF144A, LPIN1, CX3CR1, GPD1L, DZIP1, CYRIA, DGKA, AS3MT, GPR183, BRPF3, METTL27, ERRFI1, TTC7B, TBC1D22B, SELL, NR4A1, GRAMD1B, NSG2, ACOT2, GZMM, SSH2, CCND3, CD27, HS3ST3B1, WSB1, TBXA2R, LRRC10, ACSF2, LDLRAP1, CCR7, SPRED2, SMAD7, PLEKHG2, MAP4K4, PDE1B, USP28, TINAG, DMRTA1, CXCR4, RCSD1, ZBTB40, SLAMF6, BIN2, CNR2, KBTBD11, RAPGEF4, FOXP1, MFSD6, TRIB2, PIK3R5, ABTB3, SLC7A1, CRIM1, PRKCB, SLC17A9, CPM, TCF20, MDN1, FGF13, DNAJC27, AMD1, NLE1, KIF23, TCEA2, RNF145, LATS2, USP12, CD9, HDAC10, SMAD3, EMB, KLF2, ATP2B1, NEDD4L, S1PR4, SOCS3, AGPAT3, CYP17A1, WDR4, SAMD3, RFLNB, ZSWIM6, FCGR2B, RNF138, USP33, CPEB2, RAB42, GNA13, KATNB1, POU2F2, ZBTB2, COBLL1, MAD2L2, ADK, ORAI3, IL6ST, PDLIM1, CD40LG, MEX3C, KIF1B, PIK3R1, COXFA4, GPR155, GRAMD4, PDE2A, IL2, CNOT12, RXRA, LEF1, NCK2, KLF3, RAP1GAP2, RASGRP2, SIDT1, JAK1, ENC1, SGTB, SCML4, MBP, IL6R, C19orf38, TUBB4B, BTLA, S1PR1, NETO1, VAV3, KLF4, CBX8, NT5DC3, RUNDC3B, CD7, ARHGAP5

Column: pnas.2207009119.sd06.xlsx-Sheet1-Unnamed_19
Genes (200): CASP9, VPS52, WDR43, FAM131A, ICAM3, ZMYM2, LTA4H, EIF2B4, ZFP36L2, MCM6, CD33, RPP38, ACOT7, DOCK3, ACY1, PLCB2, TAB1, HOMER3, ERF, KDELR1, UQCRC1, FOXO3, ATXN2, ATP11B, PSEN2, SPTAN1, TNFRSF10B, SUGP2, EIF3M, MKNK1, UBN1, DDX39A, CALB2, RNH1, LDHB, YWHAH, JUND, ATPAF2, SOCS1, ARHGAP4, NACA, RPS27A, SLC1A5, MAPK9, NHP2, TIMP2, RBL2, SGSM2, KRT16, DAB2, S100A4, SIVA1, STARD3, GUCA1A, PEPD, ANP32A, SLC38A10, XPOT, ISG20L2, EVI2B, CLEC10A, LYL1, MFN2, CHN2, DCTN2, HEBP2, MEGF9, ASXL1, TBC1D22A, UBA2, FOXN3, PIK3CG, SNU13, SEPTIN9, ALDH1A1, ATP5MC3, PFKFB1, ZNF266, INPP5D, SP3, BAAT, PGM1, ADORA3, DCAF8, ZNF217, AHCY, MDH1, RERE, SPARC, TMC6, EEF1B2, LILRA2, NCF4, TARDBP, RPL36A, SNAPC2, HEXB, IDH3A, SPHK2, CD2AP, TOP2B, ESRRA, KAT2A, ITGA3, ABCC5, PRMT1, STAT6, SRSF6, COX7C, PFKL, PYGL, RGS14, HSF1, SLC7A8, SYT17, NDUFS6, HNRNPH1, PECAM1, ADAM15, TRIO, SARS1, MYO1F, EIF4B, MAN2A2, CD9, LPXN, CCNH, PARP1, GORASP2, CEBPG, SH3BGR, GAS7, CPVL, ASTN1, DNPEP, SUN2, F13A1, RNF187, BTF3, GGA2, WDR7, DDAH2, SDHA, ADNP, SMARCE1, SSRP1, PIP4K2A, FADD, ZDHHC3, H2AZ1, CCT4, PITPNM1, LAMB2, CDK10, TP53, CYFIP1, LY86, ZNF384, MCM3AP, GTF3C2, PTP4A2, CDC5L, P2RY11, H2AZ2, COMT, TUSC2, ITPKB, CAMTA2, USF2, RETREG3, RPL3, ITGB5, SLC25A11, NARS1, POM121, SMARCD2, CAMK1, KXD1, PTGS1, GIT2, ATP8A1, UPF3A, P2RY14, NIPSNAP2, INPP1, EIF3H, HDAC3, RNF167, IER2, GGA3, FOLH1, SDC3, ARHGEF18, SIPA1L3, DDX42, THAP12, APOC1, TLE4, MACROH2A1, SAMM50

Column: pnas.2207009119.sd06.xlsx-Sheet1-Unnamed_20
Genes (198): MRPL24, CWC27, B3GAT3, AP2S1, COPS4, MRPS6, DPP3, TSLIG3B, NF2, CAMK1, FBXO45, TMEM273, POLR2L, TCHP, TRPV2, ACSS2, TMEM45B, IL16, SPRED1, DNMT1, UMPS, WNT5B, MRPL12, NCAPH, GPATCH1, ATG4A, HECTD1, PHB2, STRADB, PET117, MRPL16, TBCE, RASSF2, DCAF13, TUBB6, IPO8, FLVCR2, SMIM15, STAM2, SUOX, VAMP3, ARHGAP12, PITPNA, MTMR12, YLPM1, HSD17B10, AP3M1, ACTL6A, ARRB1, ERI1, ATPAF1, BAP1, RTN4IP1, ROGDI, IDE, XXYLT1, TTI1, DHFR, CYP4V2, BLOC1S4, GBA2, TRMT1, CMTM4, PDIK1L, PET100, CDC40, ABHD15, RXRA, TMEM170B, KCTD21, MRPS9, STAM, JKAMP, NACC2, SLC26A2, TFPT, SLC61A1, TNRC18, FAM78A, PPP1R16B, PHAX, MBTPS1, RNF141, NDUFS2, DAAM1, PAAF1, TTLL1, MTFR2, ENDOG, PDZD11, PNP, DESI2, RNGTT, DNAJC11, PPP2R1B, TMEM245, EDC3, HIP1, IMPDH2, DIS3L, CRH, AKTIP, GEMIN6, PEX1, NIP7, TSHZ1, TMT1A, NDUFAB1, STUB1, ATPSCKMT, PXMP4, GTF3C3, UBAC1, BCR, PPIL1, USP38, ITPA, DOK2, RUNX1, RPA1, HSBP1, IL21R, XPR1, IKBIP, ALDH16A1, NDUFS3, SNAPC5, SERAC1, SMARCC1, BRI3BP, TARBP2, G2E3, MPPE1, CCT3, CORO1A, KBTBD7, FA2H, KIDINS220, FBXW11, PREP, SLC8B1, HVCN1, METTL25, ZNF559, ELOVL1, PTK2, ROCK2, ZNF641, CSTPP1, EIF4EBP2, EFTUD2, ETV5, CCT6A, TK2, RMDN1, AIFM1, TFDP1, DCAF4, MRPS28, NRROS, WDR36, KIF16B, PMPCA, ACOT7, ASB13, INTS8, INTS4, URB2, PHF14, CETN2, TSPAN15, DHX30, SLC25A12, NHLRC2, NELFCD, GNPDA2, GTF3C2, TPRG1L, HCFC2, ABCD3, TIMM21, CCT4, AHCY, KLHDC3, ZNF185, DUS2, VAMP8, OSGEPL1, NDUFA8, FLAD1, POP5, MYCBP, HYCC1, POLR3B, EFCAB14, POLR2G, RNF14, FBXO21

Column: pnas.2207009119.sd06.xlsx-Sheet1-Unnamed_21
Genes (199): CORO2A, RENBP, ARMC7, ARHGAP39, DPP7, NDUFS2, P2RY12, CDC25B, SLC37A1, MAPK3, CD34, KXD1, SNX2, GAB3, MITF, GASK1B, RPS3A, RPL6, GTF3C1, CEP19, RNPEP, GMPR, THRA, ANKRD10, STARD4, CENPB, GDI2, TMEM14C, ANAPC2, QRSL1, HIP1, FAU, HMGCS1, FKBP1B, UNC13B, ITM2C, ADD1, S100A10, ASPM, PTH2R, PIGQ, ARPC1A, PDLIM1, SENP3, FGF9, CDADC1, NAGK, C6orf62, LEPROT, AAMDC, RNH1, HLX, LTBP3, MRPL48, RAMP1, APOC2, TADA1, EPS15, RAB7A, DNMBP, GPR35, CRADD, IGBP1, SH3BP1, GRK5, RPL34, CEP350, XPR1, DNAJC9, RPL30, KIF20A, ADCY3, SCEL, IFITM2, MS4A8, DLG1, TGFBR1, DDX59, SOX4, ADGRE5, CAPN2, TF, IMP3, MOCOS, DDX3X, CD164, RPL27A, VPS54, CCNB2, YWHAH, RPS15A, ZNF426, SYNPO, RAB31, PSAPL1, MKNK2, GLI3, GALNT2, MYCL, ERG28, BEX3, SVIL, MRPS24, BNIP3L, C1QC, MEF2A, GSPT2, TNNT1, RPL28, NFATC2IP, TMEM51, GPX7, CD22, HNRNPU, LZTR1, SYPL1, XIRP1, TMEM50B, F7, PAG1, STS, FBXL20, SELENOP, NCOA3, EIF4E3, P2RY1, FAR1, PTS, MUC1, MAZ, RPL35, NCOA6, TMEM106A, EPSTI1, FHIP2A, RPL14, GPANK1, CHMP3, KCNK13, GALT, FKBP11, ESRRA, AUH, RNF2, SAPCD1, ANKMY2, SLC30A5, RNF38, RXRB, TNFRSF13B, LANCL1, HDAC5, PRSS16, PDE8A, MYL12B, RASSF3, S100A1, TSPAN14, IFIT2, CBX6, LIPA, RPL12, LASP1, INPP4A, RP9, TOMM22, MBP, EFHD2, HEPACAM2, PLIN3, MKNK1, LLGL2, IL6ST, RRAS2, GNG11, B3GNT8, ADNP, SLC44A3, NUFIP1, MRC1, TMUB2, SLC25A3, NAXE, CLTB, CIITA, TSNAX, CNIH4, DRC3, CREBRF, MRPS15, TRIM39, NFATC1, BACH2, RTN4, OXR1, EEF1B2, IL18, RPS3, CXCR4

Column: pnas.2207009119.sd06.xlsx-Sheet1-Unnamed_22
Genes (132): TMEM81, UBA2, TMEM174, EIF3B, TRMT10B, DIPK1A, AMIGO3, CACNA1F, STAT3, PRAME, TTC38, CD200R1L, SLC25A18, RPS6KA2, RPAP3, CRP, FRAT1, MRO, CXCR2, SHARPIN, CPB2, NCF2, PDCD10, IL6R, CCL26, SPATA2, IFRD2, TCF7, CFAP100, OGN, FEM1A, ADPGK, SERPINB8, ARMC1, CHMP7, PTPRU, TRIM40, MARCHF8, SPINK8, QSOX2, PSMD7, AOAH, SLC66A1, TMCO5A, UCN2, GLRB, CHODL, C7orf25, NFATC3, ORM1, EIF3E, PTGIS, AXIN1, UCMA, JMJD4, LAMTOR3, FAM168B, PPRC1, CACNB3, TCAF2, CYRIB, PWWP3B, ALPK2, DNAJB9, DCTN1, SPATA2L, HECW1, MAPKAP1, KCTD1, KCNK18, TMIGD1, TAS1R3, GEMIN4, NSG1, TTLL5, FIZ1, GRK6, FFAR4, DIS3L, B4GALT6, PRPS1L1, CYP4X1, KLHL38, HNF1A, IL23R, NRK, ACTR5, MON2, GUCY1A2, ATP6V1D, PNMA5, GJA5, CLDN12, ATXN7L3, THOC5, ITPKC, SETD1A, HSPBAP1, ZBTB9, LRRC7, EIF2AK1, DSP, RFTN1, ESRP2, MINPP1, TXNL4B, PIGR, PLEKHM1, VIPR1, ITPA, HOXC13, LRIG3, SORL1, CD2, POLR2M, TIPE2, JOSD2, CALHM6, OAS2, NTNG1, CYLC1, ZBTB44, MAP3K3, WSB2, EARS2, GALC, LFNG, HIGD1A, MLST8, ABLIM3, RRP8, ANKRD60

Column: pnas.2207009119.sd06.xlsx-Sheet1-Unnamed_23
Genes (151): JAK1, CTSC, USP24, TANC1, RNF149, UBASH3A, CARD9, MAFG, SHISA5, PTPN22, SPG11, EYA2, FOXO1, S1PR4, LMBR1L, BZW2, CPQ, CPM, TAGLN2, DLX4, TMEM185A, GIMAP7, XPOT, UNKL, CYLD, OSTF1, IKBKE, BNIP3, BOLA2, SELL, ITM2B, MFNG, ABHD14A, PYHIN1, TMEM108, ISCA2, AGFG1, FBLL1, BRI3BP, SCML4, GLRB, ELOVL6, POLR1B, LDLRAP1, RAPGEF4, ELOVL7, TRIB2, IER5L, CYTH3, IGFN1, TMEM154, HEXB, SEC24C, EIPR1, MYO1F, TNFRSF1A, CHD2, KLHL3, KCNA2, THEM5, BCKDHB, UBE2E2, ADCY7, SSH2, IPCEF1, PDE4B, SCAPER, RASA3, PIGV, NPC2, IL18RAP, TELO2, SLC50A1, GGT1, SFXN2, ARHGAP25, GPR65, TNFRSF14, TRAP1, FXYD5, MYO1G, TBX6, EVL, IVD, CD226, NRP1, NXPH1, NAV2, GPRC5B, RPL13A, RNF13, CEP295NL, MSL1, DSE, RUNDC3B, AKT3, AFDN, PGAP1, TECR, IL12RB2, DTX1, MOB3C, LGMN, SLC20A1, S100A10, BAIAP3, SLC27A6, LY9, SLC16A6, ZFP36L1, FBXL20, ABHD11, SLC29A2, STARD5, ACADSB, CARD6, UTRN, RIPOR2, NCOA2, ENTPD6, PRKCH, RPRD2, PACS1, FGD3, SMAP2, DYRK2, MAP3K3, CLIP1, ATP8B4, KCNMB1, TENT5C, ADAMTS10, IFNB1, CDON, MAGEA9, PRKAA1, SLFN5, GPR18, GM2A, OCIAD2, GATA1, PITPNM1, PCCA, CYTH4, SELENOP, PITPNC1, CCR7, LRRTM4, TTYH2, TIPE2, HINT3

Column: pnas.2207009119.sd06.xlsx-Sheet1-Unnamed_24
Genes (184): PIK3C2B, CCDC9B, A4GNT, SHB, CDNF, CCNE1, CCKAR, TREM2, CDCA7L, EBPL, ACTL9, IL17RA, SIGIRR, ACP5, CRTAP, HRH1, SLC35C1, PTGS1, NUDT16L1, ABAT, CLEC3B, GFRA2, P2RY11, NUDT16, MAGED2, GZMM, DPEP2, CBX7, TIE1, MARVELD1, LGI4, FRAT2, SLC67A1, SCRN2, TMEM205, SH2D3C, MFSD12, FAM20C, SNRNP25, AMDHD2, GFOD1, IFT38, MAOB, ZAR1, ACCS, MAML3, ICAM2, NUCB2, TSHZ3, ABCB11, MBP, ANKRD54, MAP3K5, PECAM1, MIMS2, FES, ESYT1, PJVK, SLC25A48, DCXR, CHST13, DUOX1, SH3BGR, GPR20, ENOSF1, FOXB1, C16orf54, FDXR, SUFU, VPS37A, DIP2A, PEX5, TSHZ1, PLD1, WDR87, ALG1, SLC16A6, TRAM2, TSPAN4, SCARB1, BLVRB, PRSS36, FAM174C, ACAT1, ZNF248, ASGR2, BIN3, C1RL, TRPS1, EVA1B, AVPI1, CHID1, SLC39A3, MPST, CPVL, FXYD5, LY9, NFE2, YIF1B, STX10, TGFBI, NFIA, ABHD14A, CYP1B1, H3C11, B3GLCT, HSPG2, EMP1, XYLT1, DBP, UROS, MAN2B2, ANO2, GAS2L3, ERP29, GRHPR, ZCCHC24, AURKC, PRAM1, PTAFR, NMNAT3, DAB2, PTGFRN, TBXAS1, IL16, ALDH7A1, FOXQ1, WDFY2, CARS2, DFFB, DAAM1, ZNF169, GPBAR1, ITGB5, FABP1, FHL1, NAA38, CST9, KLF4, GALNT10, ATP6V0E2, TPCN1, CNBD2, SIVA1, ZNF324, RASSF1, HSD3B7, RPL39L, DTD2, LY86, DNAL4, ZNF850, MNS1, CLMN, PGAP3, CNRIP1, WFS1, TMEM117, LIN28A, VEGFB, RGS9BP, DDB2, HEXA, PSRC1, SPATA2, SH3RF3, ACP6, PHF19, PYGL, TRIM47, OSBPL1A, PIK3IP1, PDK3, SLC22A5, HTR1A, SLC19A1, PRRT3, ZFP36L2, MEAK7, PLBD1, KIAA0513, CAPRIN2, CREB5, P4HA2

Column: pnas.2207009119.sd06.xlsx-Sheet1-Unnamed_25
Genes (187): ZDHHC4, LMNA, KPNB1, MRPL3, SHROOM4, PCCB, MESD, PTPA, LIAS, CKB, PPIL1, LIG1, TKT, MED16, NANS, EHD3, POLH, PMPCB, COG7, PAK1IP1, OSBPL11, WDR36, TSLIG1, HACL1, GSTA3, RNASEK, CHID1, SGPP1, MRPS28, CHAF1B, DDB1, RFC3, CCT3, MRPL20, SIRAL1, PLA2G4A, AJUBA, WDR18, MMRN2, FZD1, DDX56, TRPC4AP, STARD7, WFS1, PLSCR2, RANBP1, ACOX1, ATP5MC2, DNAAF5, GCDH, PJA1, PAQR3, EDEM2, THUMPD1, NCDN, KCTD5, GART, NUDT21, NAGPA, APEH, MCM3, ITGB5, TLR4, HSPBP1, IFIT3, USP4, THOP1, GPR180, ATP9A, DUSP1, GARS1, PI4K2A, TAPBP, CPSF2, CAPN1, ECHS1, NME4, SLC25A33, DOLK, PPP2R1B, MOCS1, DCAF10, TTC27, BOP1, MRPS30, IFRD2, BTD, URB2, SHCBP1, CXCL10, MVP, CMTR2, PLD3, MAP2K3, IMPDH2, GIPC1, ECI2, SF3B3, MTCH1, KLHL11, MOV10, PPP5C, MAP1LC3A, PSKH1, MGAT1, CEMIP2, POLR1C, NID1, JPT2, ADSL, GAPDH, SAMD8, SNX17, RHOG, HARS1, NMRAL1, BLOC1S6, XPO5, PERP, MBOAT7, CAD, TBL3, AK1, TBCD, GGT1, ERCC6L, FTH1, ALDH1L1, LIMD1, RACGAP1, WDR46, COPG1, ABHD8, NUDT22, NDUFS2, ZFAND2A, AAMP, HINT3, TECRL, POLR2B, AURKB, CMAS, ABCA1, CPT2, GTF2B, LRP12, VCP, ENC1, MOCS2, MCM6, CBR3, PPA2, STAG2, SLC26A2, HDHD2, NOL6, ANXA6, MCM7, MTFR1, PDCD6IP, GUK1, KDELR3, TRIM28, SEC24D, GSS, RPA1, DHX8, JAGN1, MSRA, DHX32, PSMG1, AKT1, PIWIL2, DHX58, SLC31A2, NME7, PRMT7, NOP2, SLC16A7, PRMT9, DLAT, WDR12, CCDC126, YTHDF1, RHOBTB3, PPAT, ATG4B

Column: pnas.2207009119.sd06.xlsx-Sheet1-Unnamed_26
Genes (198): MEGF8, STAC, PFKFB4, HEXB, KLRB1, OSBPL1A, PICALM, SORL1, SYT2, STAB1, CPVL, EFCAB14, RNF6, PLA2G15, KTN1, MCAT, KCNS3, LILRA2, G6PC1, SDC2, HFE, OXT, TXNIP, RRP1B, LRRTM2, P2RY14, ARHGEF18, MACROH2A1, DKK1, PCF11, MSR1, ZCCHC24, MGST2, TNFSF12, ADH7, APOBEC2, SLC9A6, CRABP2, P2RX1, ELL, CHN2, TTC9, ZBTB1, CD1B, SAMM50, MED8, KIAA0232, PDIA4, DPYD, TMT1A, DOK2, ADAM12, TMPRSS15, UQCRC1, CASR, INTS9, RAB14, C3AR1, CACNA1S, GBX2, TAX1BP1, UBL3, PRCP, LYL1, CES2, VCL, KCTD12, TPM1, ABL1, ITPR2, ODF2, VASH1, RXRA, AIFM1, LPL, KRT15, CORO2A, TRIB2, ADORA3, RETREG3, CD52, KCNB1, EGR2, SDC3, NRGN, FARSA, APOC2, PIKFYVE, FAM131A, ESYT1, HMGXB3, CTNNAL1, MYL4, SLC19A1, SULT2A1, INPP5D, ITPKB, RIN2, TGOLN2, FKBP8, CDHR1, CA4, RCBTB2, GGA2, F13A1, IDH1, NOL3, USP6, PTGES, RAB11FIP2, DNASE2, VAMP8, TES, MYH9, EXOSC9, PPM1F, ZNF391, ATP5MC1, CLEC11A, SUPT7L, BAP1, GPX3, DIAPH1, OVOL2, SULT1A1, S100A4, LTA4H, PFDN5, SPRY1, HHEX, SERINC5, SCG2, MID2, AHCY, CACNA1E, GPR143, NCKAP1L, DOCK2, MKRN1, PIP4K2B, GATD3, ZDHHC17, MAPK14, GGCX, SORBS2, FOLR2, FUCA1, ETV5, CAPN11, CXCL12, ALDH3B1, HNMT, ALOX5, MDM2, MAF, FABP6, TUSC2, CRTAM, SEMA3A, CLEC2B, AOPEP, TCEAL4, EHMT2, GSTZ1, ATP5PD, BAX, CAMK1, PINK1, COX6B1, BRPF1, PPY, RNASE6, CDC42EP1, HCCS, SRPX2, ATXN1, ADCY7, TGFBR2, POLR2G, PEG10, LPCAT4, SPON1, KRT75, PECAM1, PNPLA6, ITGB1BP1, BAG5, PLCG2, ADARB1, YLPM1, DOCK1, ERF, CD1E, APOC1, ADIPOQ, GGA3, STX10, S100A13

Column: pnas.2207009119.sd06.xlsx-Sheet1-Unnamed_27
Genes (193): P2RY14, FA2H, MTNR1B, PDZD2, NTRK2, PITPNA, DGAT1, C1QL1, ENO1, SLCO3A1, PPIH, WSB2, CDCA3, CD40LG, RNF126, HOXB6, RTF2, MKNK1, LAMA5, HSD17B14, TEF, SIGMAR1, AATF, HBE1, VKORC1, DDX39A, IDH3G, PRSS2, ATAD2, WASF3, MICA, TSPAN15, FLT4, CDK5R1, CLN3, FUT8, DCSTAMP, ESR1, ACTL7A, SERPING1, CDC27, UFD1, CXCL2, MYLK, AFF4, BZW1, TRPV6, PSMD11, KRT75, TMCO1, PLEKHF1, CXCR6, TLR3, KCNC4, TEK, ARF3, CREB3L2, DUSP6, COPE, ROBO1, INTS11, SAMD4A, H3-3B, NEU1, TCN2, AHSG, ADAM30, ELL, NOVA2, HOPX, CNPY4, ACTR6, TVP23B, KATNBL1, DDX31, SLC2A1, DPPA4, MAGEB3, PRTN3, UGGT1, BNC1, LILRA4, CD2, ALB, XRCC2, CD59, DOC2A, PCID2, NINJ2, GLRX, RAD1, CEBPD, IFT57, PADI1, ZBTB16, MST1R, APOH, TBC1D31, SERPINE1, CD247, CRYL1, URM1, GORASP2, FAM8A1, NFYA, SEMG1, NCK2, PRMT2IP, PEA15, PSG4, SLC9A1, IL6R, LIPG, BARX2, SLC5A4, ARMC1, DHCR7, CASP1, TFE3, RPH3AL, FSD1, PTH2R, SNRNP40, KLRG1, SLC22A4, ITFG1, ULBP2, BRIX1, MYDGF, MTMR11, EXT1, CYLC1, NELFCD, APOL1, THRAP3, RMDN3, RANGRF, KLHL1, CSF1R, PAIP1, NAA38, ZBBX, TMEM51, TDO2, PRSS8, HOXB3, GIMAP5, CSTF1, AUNIP, P3H2, HBEGF, TENM1, FOSL1, DOP1A, MYBPC1, NSUN5, CACNA1H, YES1, SERPINA4, IMP3, CDC50B, MRPL49, GUCY1A2, ADGRL4, HSPA5, BMAL1, MAPK13, CPNE6, GP9, PRR7, NDNF, HSPA1A, PYGO1, MMRN2, CRIM1, NUDT6, DPF3, OSBPL7, CDC23, MON1B, ZNF205, HSPA9, NGB, PLCB1, TEKT2, SH2D1A, RAB33B, ANGPTL8, FBN2, ETFDH, C1GALT1C1, INAVA, EXTL1

Column: pnas.2207009119.sd06.xlsx-Sheet1-Unnamed_28
Genes (145): RNF32, FOXB2, SCARF1, PCDH7, KCNG1, BDNF, DMGDH, TSPAN17, NKAIN2, ZFP92, DSTYK, CAPN8, CCN5, SLC22A13, KCNJ16, ADAP1, LYPD3, SGSM2, CCR6, RGS12, BCHE, EXD1, HHATL, BYSL, LTBP1, SLC9C1, PPY, PIGA, CD40, IL18R1, NAGS, RRAS, LHPP, FAM221B, CHST7, CPNE2, GET1, GZMA, PRG2, UBXN2B, DKK1, EPSTI1, PIK3R6, PDXK, COQ8B, MPP3, JPH2, SIT1, SLC16A5, CCDC160, LRP12, GPRIN3, DNTT, MUTYH, KCNH4, AKAP14, SLC22A3, NKX6-3, MNS1, TBC1D21, KCNN3, LYNX1, TSPYL5, PCDH12, SLC30A10, TMCO1, SEMA3F, CD44, ARL5C, TEAD2, KLHL41, RGL3, EVC, ART5, IRX6, RRAD, PROSER2, MZF1, TRMT9B, PRF1, OTUD6A, IGSF23, MRPS18B, NCF1, RORB, PDE8A, RERE, RNF225, PHB2, SIDT1, ARSI, PCSK1, GALNT15, POFUT2, IL16, MPP1, ABCC8, UPK3BL1, DISP3, MCOLN2, FOXA3, PLAAT1, MARCHF1, FMOD, RWDD1, KCNH5, STMN4, SUGT1, SCGN, HLA-E, LARP1B, CD177, KLRD1, MYH7, PELI3, STN1, TBC1D2, BRSK2, CDPF1, PSMA7, H2BC26, SLC22A9, ACSM4, FZD4, VWA5B2, BAG3, SYNDIG1, SLC25A35, RTF2, P3H2, DCC, UQCC4, MESP1, FAM171A1, TBC1D16, IFIT1B, KIFBP, CSTA, IYD, MS4A10, CDH3, TVP23B, TNS2, ASB11, VGLL1
